Gene lists read by software from the paper's tables and supplementary files (Rummagene). Names were converted to human gene symbols, whatever the organism studied; row order is not kept.

Genes (36): ADAMTS5, ASPN, BCHE, CRABP2, DNM3, EDNRA, FBN2, FKBP7, FLRT2, FLRT3, FOXP2, GHR, GLT8D2, GULP1, LOX, MEIS1, MEIS2, MEOX2, MID1, OGN, OSR2, PCDH18, PDGFRA, PDZRN3, PLAC9, POSTN, PRRX1, PTGIS, PTPRD, RASSF8, ROR1, RUNX1T1, ST6GAL2, TGFB1I1, THBS2, VCAN
Column: 1471-2164-11-132.nxml--Gene_Symbol
Caption: The expression patterns of the protein-coding genes of the same 1**2**  Top 50 known genes in TW NGMGCTsADAMTS5ASPNBCHE*CDH11*COL14A1*COL1A1*COL1A2*COL21A1*COL3A1*COL5A1*COL5A2CRABP2CSPG2DNM3EDNRA*EFSFBN2FKBP7FLRT2FLRT3FOXP2*FZD7GHRGLT8D2GULP1H19LOXMEIS1MEIS2MEOX2MID1OGNOSR2PCDH18PDGFRAPDZRN3PLAC9POSTNPRRX1PTGISPTPRDRASSF8ROR1RUNX1T1*SFRP1*SNAI2 (SLUG)ST6GAL2TGFB1I1THBS2*TWIST2

Paper: PMC2837036
